Paper: PMC10015838
Source: Rummagene, which extracts columns of genes from supplementary tables. Genes are given as human symbols even where the study used another organism, and not in the table's order.

Column: 12864_2023_Article_9221.nxml--Gene_name
Caption: (GO: 0042509), intracellular protein transport (GO: 0006886), positive regulation of protein catabolic process (GO: 00457**3**)  Details on the candidate genes that influence TWC traits in different waysFGF9PIAS1FEM1BNOX5GLCEVDAC1IGFBP7THOC5AP3S2GNPDA1HSPA4AP1B1CABP7EEF1DSYTL3PPP2CASKP1UBE2BSOWAHAGDF9FSTL4CSF2RAPGEF6PAQR5ZMAT5VPS33BSNX9CCDC157MICU2ITGA11WDR76BLMANPEPTECRLP4HA2EWSR1
Genes (36): ANPEP AP1B1 AP3S2 BLM CABP7 CCDC157 CSF2 EEF1D EWSR1 FEM1B FGF9 FSTL4 GDF9 GLCE GNPDA1 HSPA4 IGFBP7 ITGA11 MICU2 NOX5 P4HA2 PAQR5 PIAS1 PPP2CA RAPGEF6 SKP1 SNX9 SOWAHA SYTL3 TECRL THOC5 UBE2B VDAC1 VPS33B WDR76 ZMAT5
